Source: Rummagene, which extracts columns of genes from supplementary tables. Genes are given as human symbols even where the study used another organism, and not in the table's order.

Genes (8): C5 C9 CCL27 CXCL12 CXCL13 CXCL8 IL4 SFXN1
Column: 12974_2024_3036_MOESM1_ESM.docx-1-Marker

Genes (11): C3 C5 C9 CCL2 CRP CXCL12 CXCL8 IL4 SFXN1 SPP1 TNFRSF1A
Column: 12974_2024_3036_MOESM1_ESM.docx-3-Markers

Genes (14): BDNF C3 C5 C9 CCL2 CCL27 CRP CXCL12 CXCL13 IL18 IL4 SFXN1 SPP1 TNFRSF1A
Column: 12974_2024_3036_MOESM1_ESM.docx-4-Markers

Genes (15): C3 C5 C9 CCL2 CD27 CFI CRP CXCL12 CXCL8 FH GC IL4 SFXN1 SPP1 TNFRSF1A
Column: 12974_2024_3036_MOESM1_ESM.docx-8-CSF

Genes (19): BDNF C3 C5 C9 CCL2 CCL27 CD27 CFI CRP CXCL12 CXCL13 CXCL8 FH GC IL18 IL4 SFXN1 SPP1 TNFRSF1A
Column: 12974_2024_3036_MOESM1_ESM.docx-8-Serum

Genes (12): C3 C5 C9 CCL2 CD27 CRP CXCL12 CXCL8 GC IL4 SFXN1 TNFRSF1A
Column: 12974_2024_3036_MOESM1_ESM.docx-10-CSF

Genes (16): BDNF C3 C5 C9 CCL2 CCL27 CD27 CRP CXCL12 CXCL13 CXCL8 GC IL18 IL4 SFXN1 TNFRSF1A
Column: 12974_2024_3036_MOESM1_ESM.docx-10-Serum

Paper: PMC10874571
